Gene lists read by software from the paper's tables and supplementary files (Rummagene). Names were converted to human gene symbols, whatever the organism studied; row order is not kept.

Genes (5): CD4, EGFR, FOLH1, PROM1, VEGFA
Column: main.nxml-Table_3-Aptamer

Paper: PMC11997499
